Paper: PMC3759032
Source: Rummagene, which extracts columns of genes from supplementary tables. Genes are given as human symbols even where the study used another organism, and not in the table's order.

Column: v1.xml-Table_3-Nearest_gene
Genes (9): BIN1, PICALM, CR1, APOE, EPHA1, CD2AP, CLU, CD33, MS4A4A
